Paper: PMC3617140
Gene lists read by software from the paper's tables and supplementary files (Rummagene). Names were converted to human gene symbols, whatever the organism studied; row order is not kept.

Column: pone.0060542.s008.doc-0-Gene
Caption: significance level of p<2.8×10−6. None of the analyzed genes reached this predetermined significance level (**Tables S8**)  Gene-based p-values for the top 25 genes associated with self-employment in the discovery meta-analysis for pooled males and females. (DOC)  Click here for additional data file
Genes (23): DNAJB5, SLC26A5, PRLR, TMEM109, VCP, SLC15A3, VCPKMT, PIGO, SPATA31G1, FBXL4, SOS2, IP6K3, TMEM190, UQCC2, SHOC2, FANCG, TMEM132A, PRPF19, ATOSB, ZP1, STOML2, TMOD2, CD6

Column: pone.0060542.s004.doc-0-Discovery_meta-analysis_4
Caption: the Manhattan plot (Figure 2A), we observed twenty SNPs with 4.1×10−6≤p<1×10−5 (Tables 5 and **S4**)  Replication results of the twenty suggestive SNPs (p<1×10−5) from the self-employment discovery meta-analyses for pooled males and females. (DOC)  Click here for additional data file
Genes (7): PLXNA4, LRIG3, RNF144B, SOS2, EGLN3, ARHGAP22, SV2C

Column: pone.0060542.s010.doc-0-Gene
Caption: None of the analyzed genes reached this predetermined significance level (Tables S8, S9, and **S10**)  Gene-based p-values for the top 25 genes associated with self-employment in the discovery meta-analysis for females only. (DOC)  Click here for additional data file
Genes (21): CSPG4, IL21, STX11, ACTBL2, SKAP2, MELK, HIBCH, PCMTD1, PCP4, ADAD1, BLTP1, IL2, GPX6, SETD9, BHMT2, PRR14L, INPP1, BHMT, CIMAP1C, SNX33, GKN2

Column: pone.0060542.s009.doc-0-Gene
Caption: of p<2.8×10−6. None of the analyzed genes reached this predetermined significance level (Tables S8, **S9**)  Gene-based p-values for the top 25 genes associated with self-employment in the discovery meta-analysis for males only. (DOC)  Click here for additional data file
Genes (25): CD68, OR2M2, SHBG, TMEM156, EIF4A1, ING2, FXR2, SENP3, MPDU1, TNFSF13, KLHL5, TNFSF12-TNFSF13, OR2M3, TMEM67, TMEM190, PAX3, RBM12B, OR2M5, TNFSF12, STARD4, SAT2, TMOD2, SLCO2B1, SOX15, HECW2
